Paper: PMC10890140
Gene lists read by software from the paper's tables and supplementary files (Rummagene). Names were converted to human gene symbols, whatever the organism studied; row order is not kept.

Column: medicina-60-00236.nxml-Table_2-Unnamed_0
Genes (9): CDK4, CDKN2A, EGFR, ERBB2, KRAS, MET, PIK3CA, RB1, TP53
